Paper: PMC5871936
Gene lists read by software from the paper's tables and supplementary files (Rummagene). Names were converted to human gene symbols, whatever the organism studied; row order is not kept.

Column: life-08-00004.nxml--Unnamed_0
Caption: we noticed that CTCF has increased mutational constraints (intolerance to variation) compared to BORIS (**Table 2**)  CTCF/CTCFL tolerance to mutational burden as reflected in the ExAC data base on 60,706 exomesCTCFLMissenseLoFCNVCTCFRXRASUZ12YY1ZMYM2ZMYM4
Genes (7): CTCF, CTCFL, RXRA, SUZ12, YY1, ZMYM2, ZMYM4
